Paper: PMC4197299
Gene lists read by software from the paper's tables and supplementary files (Rummagene). Names were converted to human gene symbols, whatever the organism studied; row order is not kept.

Column: 13045_2014_76_MOESM1_ESM.docx-1-Gene
Genes (11): DPM1 LRP1 RUNX2 CCNB1 ZFC3H1 SNRNP25 TP53 MDM2 KCNMB4 CD63 CCND3
